Paper: PMC13501570
Source: Rummagene, which extracts columns of genes from supplementary tables. Genes are given as human symbols even where the study used another organism, and not in the table's order.

Column: v1.xml-Table_2-Gene_name
Genes (6): IL6 CD163 GAPDH IL10 SPINK4 MRC1
